Gene lists read by software from the paper's tables and supplementary files (Rummagene). Names were converted to human gene symbols, whatever the organism studied; row order is not kept.

Genes (42): SLC39A6, SLC39A7, SLC39A8, SLC39A9, SLC3A1, SLC3A2, SLC40A1, SLC41A1, SLC41A2, SLC41A3, SLC43A1, SLC43A2, SLC43A3, SLC44A1, SLC44A2, SLC44A3, SLC44A4, SLC44A5, SLC45A1, SLC45A2, SLC45A3, SLC45A4, SLC46A1, SLC46A2, SLC46A3, SLC47A1, SLC47A2, SLC48A1, SLC4A1, SLC4A10, SLC4A11, SLC4A1AP, SLC4A2, SLC4A3, SLC4A4, SLC4A5, SLC4A7, SLC4A8, SLC4A9, SLC50A1, SLC51A, SLC51B
Column: 41408_2023_863_MOESM2_ESM.pdf-463-SLC39A5
Caption: ~2-fold increase in global transcript abundance in diploid cells (Fig. 2a, b, Supplementary Figure **1**)  Supplementary Table 1

Genes (35): SLC5A1, SLC5A10, SLC5A11, SLC5A12, SLC5A2, SLC5A3, SLC5A4, SLC5A5, SLC5A6, SLC5A7, SLC5A8, SLC5A9, SLC6A1, SLC6A11, SLC6A12, SLC6A13, SLC6A14, SLC6A15, SLC6A16, SLC6A17, SLC6A18, SLC6A19, SLC6A2, SLC6A20, SLC6A3, SLC6A4, SLC6A5, SLC6A6, SLC6A7, SLC6A8, SLC6A9, SLC7A1, SLC7A10, SLC7A11, SLC7A13
Column: 41408_2023_863_MOESM2_ESM.pdf-464-SLC52A3
Caption: ~2-fold increase in global transcript abundance in diploid cells (Fig. 2a, b, Supplementary Figure **1**)  Supplementary Table 1

Genes (36): NHERF1, NHERF2, SLC7A4, SLC7A5, SLC7A6, SLC7A6OS, SLC7A7, SLC7A8, SLC7A9, SLC8A1, SLC8A2, SLC8A3, SLC9A1, SLC9A2, SLC9A3, SLC9A4, SLC9A5, SLC9A6, SLC9A7, SLC9A8, SLC9A9, SLC9B1, SLC9B2, SLC9C1, SLC9C2, SLCO1A2, SLCO1B1, SLCO1B3, SLCO1C1, SLCO2A1, SLCO2B1, SLCO3A1, SLCO4A1, SLCO4C1, SLCO5A1, SLCO6A1
Column: 41408_2023_863_MOESM2_ESM.pdf-466-SLC7A3
Caption: ~2-fold increase in global transcript abundance in diploid cells (Fig. 2a, b, Supplementary Figure **1**)  Supplementary Table 1

Genes (37): PRELID3A, PRELID3B, SLFN11, SLFN12, SLFN12L, SLFN13, SLFN14, SLFN5, SLFNL1, SLIRP, SLIT1, SLIT2, SLIT3, SLITRK1, SLITRK2, SLITRK3, SLITRK4, SLITRK5, SLITRK6, SLK, SLMAP, SLN, SLPI, SLTM, SLU7, SLURP1, SLX1A, SLX1B, SLX4, SLX4IP, SMAD1, SMAD2, SMAD3, SMAD4, SMAD5, SMN1, SULT1A4
Column: 41408_2023_863_MOESM2_ESM.pdf-467-SLED1
Caption: ~2-fold increase in global transcript abundance in diploid cells (Fig. 2a, b, Supplementary Figure **1**)  Supplementary Table 1

Genes (38): MIEF1, MIEF2, PPP4R3A, PPP4R3B, PPP4R3C, SMAD6, SMAD7, SMAD9, SMAGP, SMAP1, SMAP2, SMARCA1, SMARCA2, SMARCA4, SMARCA5, SMARCAD1, SMARCAL1, SMARCB1, SMARCC1, SMARCC2, SMARCD1, SMARCD2, SMARCD3, SMARCE1, SMC1A, SMC1B, SMC2, SMC3, SMC4, SMC5, SMC6, SMCHD1, SMCP, SMCR8, SMG1, SMG5, SMG6, SMG7
Column: 41408_2023_863_MOESM2_ESM.pdf-468-SMAD5-AS1
Caption: ~2-fold increase in global transcript abundance in diploid cells (Fig. 2a, b, Supplementary Figure **1**)  Supplementary Table 1

Genes (40): ERLN, SMG9, SMIM1, SMIM10, SMIM11, SMIM12, SMIM13, SMIM14, SMIM15, SMIM17, SMIM18, SMIM3, SMIM5, SMIM7, SMIM8, SMIM9, SMKR1, SMLR1, SMN1, SMN2, SMNDC1, SMO, SMOC1, SMOC2, SMOX, SMPD1, SMPD2, SMPD3, SMPD4, SMPDL3A, SMPDL3B, SMPX, SMR3A, SMR3B, SMS, SMTN, SMTNL1, SMTNL2, SMU1, UQCC5
Column: 41408_2023_863_MOESM2_ESM.pdf-469-SMG8
Caption: ~2-fold increase in global transcript abundance in diploid cells (Fig. 2a, b, Supplementary Figure **1**)  Supplementary Table 1

Genes (26): SNPH, SNRK, SNRNP200, SNRNP25, SNRNP27, SNRNP35, SNRNP40, SNRNP48, SNRNP70, SNRPA, SNRPA1, SNRPB, SNRPB2, SNRPC, SNRPD1, SNRPD2, SNRPD3, SNRPE, SNRPF, SNRPG, SNRPN, SNTA1, SNTB1, SNTB2, SNTG1, SNTG2
Column: 41408_2023_863_MOESM2_ESM.pdf-480-SNORD9
Caption: ~2-fold increase in global transcript abundance in diploid cells (Fig. 2a, b, Supplementary Figure **1**)  Supplementary Table 1

Genes (39): SNW1, SNX1, SNX10, SNX11, SNX12, SNX13, SNX14, SNX15, SNX16, SNX17, SNX18, SNX19, SNX2, SNX20, SNX21, SNX22, SNX24, SNX25, SNX27, SNX29, SNX3, SNX30, SNX31, SNX32, SNX33, SNX4, SNX5, SNX6, SNX7, SNX8, SNX9, SOAT1, SOAT2, SOBP, SOCS1, SOCS2, SOCS3, SOCS4, SOCS5
Column: 41408_2023_863_MOESM2_ESM.pdf-481-SNURF
Caption: ~2-fold increase in global transcript abundance in diploid cells (Fig. 2a, b, Supplementary Figure **1**)  Supplementary Table 1

Genes (22): SORT1, SOS1, SOS2, SOST, SOSTDC1, SOWAHA, SOWAHB, SOWAHC, SOWAHD, SOX1, SOX10, SOX11, SOX12, SOX13, SOX14, SOX15, SOX17, SOX18, SOX2, SOX21, SOX3, SOX30
Column: 41408_2023_863_MOESM2_ESM.pdf-482-SORL1
Caption: ~2-fold increase in global transcript abundance in diploid cells (Fig. 2a, b, Supplementary Figure **1**)  Supplementary Table 1

Genes (17): CAPN15, MTCL1, MTCL2, MTCL3, SOCS7, SOD1, SOD2, SOD3, SOHLH1, SOHLH2, SON, SORBS1, SORBS2, SORBS3, SORCS1, SORCS2, SORCS3
Column: 41408_2023_863_MOESM2_ESM.pdf-483-SOCS6
Caption: ~2-fold increase in global transcript abundance in diploid cells (Fig. 2a, b, Supplementary Figure **1**)  Supplementary Table 1

Genes (39): SOX6, SOX7, SOX8, SOX9, SP1, SP100, SP110, SP140, SP140L, SP2, SP3, SP4, SP5, SP6, SP7, SP8, SP9, SPA17, SPACA1, SPACA3, SPACA4, SPACA5, SPACA5B, SPACA7, SPAG1, SPAG11A, SPAG11B, SPAG16, SPAG17, SPAG4, SPAG5, SPAG6, SPAG7, SPAG8, SPAG9, SPAM1, SPANXA1, SPANXA2, SPANXB1
Column: 41408_2023_863_MOESM2_ESM.pdf-484-SOX5
Caption: ~2-fold increase in global transcript abundance in diploid cells (Fig. 2a, b, Supplementary Figure **1**)  Supplementary Table 1

Genes (37): SPANXB1, SPANXC, SPANXD, SPANXN1, SPANXN2, SPANXN3, SPANXN4, SPANXN5, SPARC, SPARCL1, SPAST, SPATA12, SPATA13, SPATA16, SPATA17, SPATA18, SPATA19, SPATA2, SPATA20, SPATA21, SPATA22, SPATA24, SPATA25, SPATA2L, SPATA3, SPATA31A1, SPATA31A3, SPATA31A5, SPATA31A6, SPATA31A7, SPATA31C1, SPATA31C2, SPATA31D1, SPATA31D3, SPATA31D4, SPATA31E1, SPATA32
Column: 41408_2023_863_MOESM2_ESM.pdf-485-SPANXB2
Caption: ~2-fold increase in global transcript abundance in diploid cells (Fig. 2a, b, Supplementary Figure **1**)  Supplementary Table 1

Genes (39): AFG2A, AFG2B, CBY2, SPART, SPATA6, SPATA6L, SPATA7, SPATA9, SPATC1, SPATC1L, SPATS1, SPATS2, SPATS2L, SPC24, SPC25, SPCS1, SPCS2, SPCS3, SPDEF, SPDL1, SPDYA, SPDYC, SPDYE1, SPDYE2, SPDYE2B, SPDYE3, SPDYE4, SPDYE5, SPDYE6, SPDYE8, SPECC1, SPECC1L, SPEF1, SPEF2, SPEG, SPEM1, SPEN, SPESP1, SPG11
Column: 41408_2023_863_MOESM2_ESM.pdf-486-SPATA4
Caption: ~2-fold increase in global transcript abundance in diploid cells (Fig. 2a, b, Supplementary Figure **1**)  Supplementary Table 1

Genes (39): SPHK1, SPHK2, SPHKAP, SPI1, SPIB, SPIC, SPICE1, SPIN1, SPIN2A, SPIN2B, SPIN3, SPIN4, SPINK1, SPINK13, SPINK14, SPINK2, SPINK4, SPINK5, SPINK6, SPINK7, SPINK8, SPINK9, SPINT1, SPINT2, SPINT3, SPINT4, SPIRE1, SPIRE2, SPN, SPNS1, SPNS2, SPNS3, SPO11, SPOCD1, SPOCK1, SPOCK2, SPOCK3, SPON1, SPON2
Column: 41408_2023_863_MOESM2_ESM.pdf-487-SPHAR
Caption: ~2-fold increase in global transcript abundance in diploid cells (Fig. 2a, b, Supplementary Figure **1**)  Supplementary Table 1

Genes (39): SPP2, SPPL2A, SPPL2B, SPPL2C, SPPL3, SPR, SPRED1, SPRED2, SPRED3, SPRN, SPRR1A, SPRR1B, SPRR2A, SPRR2B, SPRR2D, SPRR2E, SPRR2F, SPRR2G, SPRR3, SPRR4, SPRTN, SPRY1, SPRY2, SPRY3, SPRY4, SPRYD3, SPRYD4, SPRYD7, SPSB1, SPSB2, SPSB3, SPSB4, SPTA1, SPTAN1, SPTB, SPTBN1, SPTBN2, SPTBN4, SPTBN5
Column: 41408_2023_863_MOESM2_ESM.pdf-488-SPP1
Caption: ~2-fold increase in global transcript abundance in diploid cells (Fig. 2a, b, Supplementary Figure **1**)  Supplementary Table 1

Genes (33): MISFA, SPTSSA, SPTSSB, SPTY2D1, SPZ1, SQLE, SQOR, SQSTM1, SRA1, SRBD1, SRC, SRCAP, SRCIN1, SRD5A1, SRD5A2, SRD5A3, SREBF1, SREBF2, SREK1, SREK1IP1, SRF, SRFBP1, SRGAP1, SRGAP2, SRGAP2B, SRGAP2C, SRGAP3, SRGN, SRI, SRL, SRM, SRMS, SSC4D
Column: 41408_2023_863_MOESM2_ESM.pdf-489-SPTLC3
Caption: ~2-fold increase in global transcript abundance in diploid cells (Fig. 2a, b, Supplementary Figure **1**)  Supplementary Table 1

Genes (41): ITPRID2, SRP72, SRP9, SRPK1, SRPK2, SRPK3, SRPRA, SRPRB, SRPX, SRPX2, SRR, SRRD, SRRM1, SRRM2, SRRM3, SRRM4, SRRM5, SRRT, SRSF1, SRSF10, SRSF11, SRSF12, SRSF2, SRSF3, SRSF4, SRSF5, SRSF6, SRSF7, SRSF8, SRSF9, SRXN1, SRY, SS18, SS18L1, SS18L2, SSB, SSBP1, SSBP2, SSBP3, SSBP4, SSC5D
Column: 41408_2023_863_MOESM2_ESM.pdf-491-SRP68
Caption: ~2-fold increase in global transcript abundance in diploid cells (Fig. 2a, b, Supplementary Figure **1**)  Supplementary Table 1

Genes (34): SSH2, SSH3, SSNA1, SSPN, SSR1, SSR2, SSR3, SSR4, SSRP1, SST, SSTR1, SSTR2, SSTR3, SSTR4, SSTR5, SSU72, SSUH2, SSX1, SSX2, SSX2B, SSX2IP, SSX3, SSX4, SSX4B, SSX5, SSX7, ST13, ST14, ST18, ST20-MTHFS, ST3GAL1, ST3GAL2, ST3GAL3, ZNRD2
Column: 41408_2023_863_MOESM2_ESM.pdf-492-SSH1
Caption: ~2-fold increase in global transcript abundance in diploid cells (Fig. 2a, b, Supplementary Figure **1**)  Supplementary Table 1

Genes (32): DENND2B, ST3GAL5, ST3GAL6, ST6GAL1, ST6GAL2, ST6GALNAC1, ST6GALNAC2, ST6GALNAC3, ST6GALNAC4, ST6GALNAC5, ST6GALNAC6, ST7, ST7L, ST8SIA1, ST8SIA2, ST8SIA3, ST8SIA4, ST8SIA5, ST8SIA6, STAB1, STAB2, STAC, STAC2, STAC3, STAG1, STAG2, STAG3, STAM, STAM2, STAMBP, STAMBPL1, STAP1
Column: 41408_2023_863_MOESM2_ESM.pdf-493-ST3GAL4
Caption: ~2-fold increase in global transcript abundance in diploid cells (Fig. 2a, b, Supplementary Figure **1**)  Supplementary Table 1

Genes (39): STAR, STARD10, STARD13, STARD3, STARD3NL, STARD4, STARD5, STARD6, STARD7, STARD8, STARD9, STAT1, STAT2, STAT3, STAT4, STAT5A, STAT5B, STAT6, STATH, STAU1, STAU2, STBD1, STC1, STC2, STEAP1, STEAP1B, STEAP2, STEAP3, STEAP4, STH, STIL, STIM1, STIM2, STIP1, STK10, STK11, STK11IP, STK16, STK17A
Column: 41408_2023_863_MOESM2_ESM.pdf-494-STAP2
Caption: ~2-fold increase in global transcript abundance in diploid cells (Fig. 2a, b, Supplementary Figure **1**)  Supplementary Table 1

Genes (39): STK24, STK25, STK3, STK31, STK32A, STK32B, STK32C, STK33, STK35, STK36, STK38, STK38L, STK39, STK4, STK40, STMN1, STMN2, STMN3, STMN4, STMND1, STOM, STOML1, STOML2, STOML3, STON1, STON1-GTF2A1L, STON2, STOX1, STOX2, STPG1, STPG2, STRA6, STRA8, STRADA, STRADB, STRAP, STRBP, STRC, WHR1
Column: 41408_2023_863_MOESM2_ESM.pdf-495-STK17B
Caption: ~2-fold increase in global transcript abundance in diploid cells (Fig. 2a, b, Supplementary Figure **1**)  Supplementary Table 1

Genes (40): STRIP2, STRN, STRN3, STRN4, STS, STT3A, STT3B, STUB1, STX10, STX11, STX12, STX16, STX17, STX18, STX19, STX1A, STX1B, STX2, STX3, STX4, STX5, STX6, STX7, STX8, STXBP1, STXBP2, STXBP3, STXBP4, STXBP5, STXBP5L, STXBP6, STYK1, STYX, STYXL1, SUB1, SUCLA2, SUCLG1, SUCLG2, SUCNR1, SUCO
Column: 41408_2023_863_MOESM2_ESM.pdf-496-STRIP1
Caption: ~2-fold increase in global transcript abundance in diploid cells (Fig. 2a, b, Supplementary Figure **1**)  Supplementary Table 1

Genes (34): SUFU, SUGP1, SUGP2, SUGT1, SULF1, SULF2, SULT1A1, SULT1A2, SULT1A3, SULT1A4, SULT1B1, SULT1C2, SULT1C3, SULT1C4, SULT1E1, SULT2A1, SULT2B1, SULT4A1, SULT6B1, SUMF1, SUMF2, SUMO1, SUMO2, SUMO3, SUMO4, SUN1, SUN2, SUN3, SUN5, SUOX, SUPT16H, SUPT20H, SUPT20HL1, SUPT20HL2
Column: 41408_2023_863_MOESM2_ESM.pdf-497-SUDS3
Caption: ~2-fold increase in global transcript abundance in diploid cells (Fig. 2a, b, Supplementary Figure **1**)  Supplementary Table 1

Genes (39): KMT5B, KMT5C, SUPT7L, SUPV3L1, SURF1, SURF2, SURF4, SURF6, SUSD1, SUSD2, SUSD3, SUSD4, SUSD5, SUV39H1, SUV39H2, SUZ12, SV2A, SV2B, SV2C, SVEP1, SVIL, SVIP, SVOP, SVOPL, SWAP70, SWI5, SWSAP1, SWT1, SYAP1, SYBU, SYCE1, SYCE1L, SYCE2, SYCE3, SYCN, SYCP1, SYCP2, SYCP2L, SYCP3
Column: 41408_2023_863_MOESM2_ESM.pdf-498-SUPT6H
Caption: ~2-fold increase in global transcript abundance in diploid cells (Fig. 2a, b, Supplementary Figure **1**)  Supplementary Table 1

Genes (27): SYNE2, SYNE3, SYNE4, SYNGAP1, SYNGR1, SYNGR2, SYNGR3, SYNGR4, SYNJ1, SYNJ2, SYNJ2BP, SYNJ2BP-COX16, SYNM, SYNPO, SYNPO2, SYNPO2L, SYNPR, SYNRG, SYP, SYPL1, SYPL2, SYS1, SYT1, SYT10, SYT11, SYT12, SYT13
Column: 41408_2023_863_MOESM2_ESM.pdf-499-SYNE1
Caption: ~2-fold increase in global transcript abundance in diploid cells (Fig. 2a, b, Supplementary Figure **1**)  Supplementary Table 1

Genes (9): SYK, SYMPK, SYN1, SYN2, SYN3, SYNC, SYNCRIP, SYNDIG1, SYNDIG1L
Column: 41408_2023_863_MOESM2_ESM.pdf-500-SYF2
Caption: ~2-fold increase in global transcript abundance in diploid cells (Fig. 2a, b, Supplementary Figure **1**)  Supplementary Table 1

Genes (38): SYT17, SYT2, SYT3, SYT4, SYT5, SYT6, SYT7, SYT8, SYT9, SYTL1, SYTL2, SYTL3, SYTL4, SYTL5, SYVN1, SZRD1, SZT2, TAAR1, TAAR2, TAAR5, TAAR6, TAAR8, TAAR9, TAB1, TAB2, TAB3, TAC1, TAC3, TAC4, TACC1, TACC2, TACC3, TACO1, TACR1, TACR2, TACR3, TACSTD2, TBXT
Column: 41408_2023_863_MOESM2_ESM.pdf-501-SYT16
Caption: ~2-fold increase in global transcript abundance in diploid cells (Fig. 2a, b, Supplementary Figure **1**)  Supplementary Table 1

Genes (42): TADA3, TAF1, TAF10, TAF11, TAF12, TAF13, TAF15, TAF1A, TAF1B, TAF1C, TAF1D, TAF1L, TAF2, TAF3, TAF4, TAF4B, TAF5, TAF5L, TAF6, TAF6L, TAF7, TAF7L, TAF8, TAF9, TAF9B, TAGAP, TAGLN, TAGLN2, TAGLN3, TAL1, TAL2, TALDO1, TAMM41, TANC1, TANC2, TANGO2, TANGO6, TANK, TAOK1, TAOK2, TAOK3, TAP1
Column: 41408_2023_863_MOESM2_ESM.pdf-502-TADA2B
Caption: ~2-fold increase in global transcript abundance in diploid cells (Fig. 2a, b, Supplementary Figure **1**)  Supplementary Table 1

Genes (38): TAPBP, TAPBPL, TAPT1, TARBP1, TARBP2, TARDBP, TARM1, TARP, TARS1, TARS2, TARS3, TAS1R1, TAS1R2, TAS1R3, TAS2R1, TAS2R10, TAS2R13, TAS2R14, TAS2R16, TAS2R19, TAS2R20, TAS2R3, TAS2R30, TAS2R31, TAS2R38, TAS2R39, TAS2R4, TAS2R40, TAS2R41, TAS2R42, TAS2R43, TAS2R46, TAS2R5, TAS2R50, TAS2R60, TAS2R7, TAS2R8, TAS2R9
Column: 41408_2023_863_MOESM2_ESM.pdf-503-TAP2
Caption: ~2-fold increase in global transcript abundance in diploid cells (Fig. 2a, b, Supplementary Figure **1**)  Supplementary Table 1

Genes (33): TAX1BP3, TBATA, TBC1D1, TBC1D10A, TBC1D10B, TBC1D10C, TBC1D12, TBC1D13, TBC1D14, TBC1D15, TBC1D16, TBC1D17, TBC1D19, TBC1D2, TBC1D20, TBC1D21, TBC1D22A, TBC1D22B, TBC1D24, TBC1D25, TBC1D26, TBC1D28, TBC1D2B, TBC1D3, TBC1D30, TBC1D3B, TBC1D3C, TBC1D3F, TBC1D3G, TBC1D3H, TBC1D4, TBC1D5, TBC1D7
Column: 41408_2023_863_MOESM2_ESM.pdf-504-TATDN3
Caption: ~2-fold increase in global transcript abundance in diploid cells (Fig. 2a, b, Supplementary Figure **1**)  Supplementary Table 1

Genes (39): FASTKD4, FYRD1, TBC1D9, TBC1D9B, TBCA, TBCB, TBCC, TBCCD1, TBCD, TBCE, TBCEL, TBCK, TBK1, TBKBP1, TBL1X, TBL1XR1, TBL1Y, TBL2, TBL3, TBP, TBPL1, TBPL2, TBR1, TBX1, TBX10, TBX15, TBX18, TBX19, TBX2, TBX20, TBX21, TBX22, TBX3, TBX4, TBX5, TBX6, TBXA2R, TBXAS1, TC2N
Column: 41408_2023_863_MOESM2_ESM.pdf-505-TBC1D8B
Caption: ~2-fold increase in global transcript abundance in diploid cells (Fig. 2a, b, Supplementary Figure **1**)  Supplementary Table 1

Genes (39): ELOA, ELOA2, ELOB, ELOC, TCEA1, TCEA2, TCEA3, TCEAL1, TCEAL2, TCEAL3, TCEAL4, TCEAL5, TCEAL6, TCEAL7, TCEAL8, TCEANC, TCEANC2, TCERG1, TCERG1L, TCF12, TCF15, TCF19, TCF20, TCF21, TCF23, TCF24, TCF25, TCF3, TCF4, TCF7, TCF7L1, TCF7L2, TCFL5, TCHH, TCHHL1, TCHP, TCIRG1, TCL1A, TCL1B
Column: 41408_2023_863_MOESM2_ESM.pdf-506-TCAP
Caption: ~2-fold increase in global transcript abundance in diploid cells (Fig. 2a, b, Supplementary Figure **1**)  Supplementary Table 1

Genes (38): CRIPTO, CRIPTO3, DRC5, DYNLT2, DYNLT2B, DYNLT4, DYNLT5, TCN1, TCN2, TCOF1, TCP1, TCP10L, TCP11, TCP11L1, TCP11L2, TCTA, TCTN1, TCTN2, TCTN3, TDG, TDO2, TDP1, TDP2, TDRD1, TDRD10, TDRD12, TDRD3, TDRD5, TDRD6, TDRD7, TDRD9, TDRKH, TEAD1, TEAD2, TEAD3, TEAD4, TEC, TECPR1
Column: 41408_2023_863_MOESM2_ESM.pdf-507-TCL6
Caption: ~2-fold increase in global transcript abundance in diploid cells (Fig. 2a, b, Supplementary Figure **1**)  Supplementary Table 1

Genes (37): SPMIP8, TECTA, TECTB, TEDDM1, TEF, TEFM, TEK, TEKT1, TEKT2, TEKT3, TEKT4, TEKT5, TELO2, TEN1, TENM1, TENM2, TENM3, TENM4, TEP1, TERF1, TERF2, TERF2IP, TERT, TES, TESC, TESK1, TESK2, TESPA1, TET1, TET2, TET3, TEX10, TEX101, TEX11, TEX12, TEX13A, TNS2
Column: 41408_2023_863_MOESM2_ESM.pdf-508-TECRL
Caption: ~2-fold increase in global transcript abundance in diploid cells (Fig. 2a, b, Supplementary Figure **1**)  Supplementary Table 1

Genes (39): CATSPERZ, CIMIP4, SPMIP9, TEX14, TEX15, TEX19, TEX2, TEX22, TEX26, TEX261, TEX264, TEX28, TEX29, TEX30, TEX35, TEX36, TEX38, TEX9, TF, TFAM, TFAP2A, TFAP2B, TFAP2C, TFAP2D, TFAP2E, TFAP4, TFB1M, TFB2M, TFCP2, TFCP2L1, TFDP1, TFDP2, TFDP3, TFE3, TFEB, TFEC, TFF1, TFF2, TFF3
Column: 41408_2023_863_MOESM2_ESM.pdf-509-TEX13B
Caption: ~2-fold increase in global transcript abundance in diploid cells (Fig. 2a, b, Supplementary Figure **1**)  Supplementary Table 1

Genes (39): TFPT, TFR2, TFRC, TG, TGDS, TGFA, TGFB1, TGFB1I1, TGFB2, TGFB3, TGFBI, TGFBR1, TGFBR2, TGFBR3, TGFBR3L, TGFBRAP1, TGIF1, TGIF2, TGIF2-RAB5IF, TGIF2LX, TGIF2LY, TGM1, TGM2, TGM3, TGM4, TGM5, TGM6, TGM7, TGOLN2, TGS1, TH, THADA, THAP1, THAP10, THAP11, THAP2, THAP3, THAP4, THAP5
Column: 41408_2023_863_MOESM2_ESM.pdf-510-TFPI2
Caption: ~2-fold increase in global transcript abundance in diploid cells (Fig. 2a, b, Supplementary Figure **1**)  Supplementary Table 1

Genes (38): SPMAP2, SPMAP2L, THAP7, THAP8, THAP9, THBD, THBS1, THBS2, THBS3, THBS4, THEM4, THEM5, THEM6, THEMIS, THEMIS2, THG1L, THNSL1, THNSL2, THOC1, THOC2, THOC3, THOC5, THOC6, THOC7, THOP1, THPO, THRA, THRAP3, THRB, THRSP, THSD1, THSD4, THSD7A, THSD7B, THTPA, THUMPD1, THUMPD2, THUMPD3
Column: 41408_2023_863_MOESM2_ESM.pdf-511-THAP6
Caption: ~2-fold increase in global transcript abundance in diploid cells (Fig. 2a, b, Supplementary Figure **1**)  Supplementary Table 1

Genes (41): MYO18A, THYN1, TIA1, TIAL1, TIAM1, TIAM2, TICAM1, TICAM2, TICRR, TIE1, TIFA, TIFAB, TIGD1, TIGD2, TIGD3, TIGD4, TIGD5, TIGD6, TIGD7, TIGIT, TIMD4, TIMELESS, TIMM10, TIMM10B, TIMM13, TIMM17A, TIMM17B, TIMM21, TIMM22, TIMM23, TIMM44, TIMM50, TIMM8A, TIMM8B, TIMM9, TIMMDC1, TIMP1, TIMP2, TIMP3, TIMP4, TINAG
Column: 41408_2023_863_MOESM2_ESM.pdf-512-THY1
Caption: ~2-fold increase in global transcript abundance in diploid cells (Fig. 2a, b, Supplementary Figure **1**)  Supplementary Table 1

Genes (38): TINF2, TIPARP, TIPIN, TIPRL, TIRAP, TJAP1, TJP1, TJP2, TJP3, TK1, TK2, TKT, TKTL1, TKTL2, TLCD1, TLCD2, TLE1, TLE2, TLE3, TLE4, TLE6, TLK1, TLK2, TLL1, TLL2, TLN1, TLN2, TLR1, TLR10, TLR2, TLR3, TLR4, TLR5, TLR6, TLR7, TLR8, TLR9, TLX1
Column: 41408_2023_863_MOESM2_ESM.pdf-513-TINCR
Caption: ~2-fold increase in global transcript abundance in diploid cells (Fig. 2a, b, Supplementary Figure **1**)  Supplementary Table 1

Genes (40): ARHGAP42, LDAF1, SMIM43, TLCD5, TMEM130, TMEM131, TMEM132A, TMEM132B, TMEM132C, TMEM132D, TMEM132E, TMEM134, TMEM135, TMEM138, TMEM139, TMEM140, TMEM141, TMEM143, TMEM144, TMEM145, TMEM147, TMEM14A, TMEM14B, TMEM14C, TMEM150A, TMEM150B, TMEM150C, TMEM151A, TMEM151B, TMEM154, TMEM156, TMEM158, TMEM160, TMEM161A, TMEM161B, TMEM163, TMEM164, TMEM165, TMEM167A, TMEM167B
Column: 41408_2023_863_MOESM2_ESM.pdf-516-TMEM129
Caption: ~2-fold increase in global transcript abundance in diploid cells (Fig. 2a, b, Supplementary Figure **1**)  Supplementary Table 1

Genes (37): FAABTP, NEMP1, NEMP2, PEDS1, PEDS1-UBE2V1, SLC68A1, STING1, TMEM169, TMEM17, TMEM170A, TMEM170B, TMEM171, TMEM174, TMEM175, TMEM176A, TMEM176B, TMEM177, TMEM178A, TMEM178B, TMEM179, TMEM179B, TMEM18, TMEM181, TMEM182, TMEM183A, TMEM184A, TMEM184B, TMEM184C, TMEM185A, TMEM185B, TMEM186, TMEM187, TMEM190, TMEM191B, TMEM191C, TMEM192, TMEM196
Column: 41408_2023_863_MOESM2_ESM.pdf-517-TMEM168
Caption: ~2-fold increase in global transcript abundance in diploid cells (Fig. 2a, b, Supplementary Figure **1**)  Supplementary Table 1

Genes (40): LHFPL7, PACC1, SLC35D4, TMEM200B, TMEM200C, TMEM201, TMEM202, TMEM203, TMEM204, TMEM205, TMEM207, TMEM208, TMEM209, TMEM212, TMEM213, TMEM214, TMEM215, TMEM216, TMEM217, TMEM218, TMEM219, TMEM220, TMEM221, TMEM222, TMEM223, TMEM225, TMEM229A, TMEM229B, TMEM230, TMEM231, TMEM232, TMEM233, TMEM234, TMEM235, TMEM236, TMEM237, TMEM238, TMEM239, TMEM240, TMEM242
Column: 41408_2023_863_MOESM2_ESM.pdf-518-TMEM200A
Caption: ~2-fold increase in global transcript abundance in diploid cells (Fig. 2a, b, Supplementary Figure **1**)  Supplementary Table 1

Genes (37): CATSPERQ, CDC50A, CDC50B, CLTRN, LYSET, PGAP4, SLITRK2, TMEM245, TMEM247, TMEM248, TMEM25, TMEM252, TMEM253, TMEM254, TMEM255A, TMEM255B, TMEM256, TMEM258, TMEM259, TMEM26, TMEM31, TMEM33, TMEM35A, TMEM37, TMEM38A, TMEM38B, TMEM39A, TMEM39B, TMEM40, TMEM41A, TMEM41B, TMEM42, TMEM43, TMEM44, TMEM45A, TMEM45B, TMEM47
Column: 41408_2023_863_MOESM2_ESM.pdf-519-TMEM244
Caption: ~2-fold increase in global transcript abundance in diploid cells (Fig. 2a, b, Supplementary Figure **1**)  Supplementary Table 1

Genes (40): MACO1, PIP4P1, PIP4P2, SARAF, TLCD4, TLCD4-RWDD3, TMEM50A, TMEM50B, TMEM51, TMEM52, TMEM52B, TMEM53, TMEM54, TMEM59, TMEM59L, TMEM60, TMEM61, TMEM62, TMEM63A, TMEM63B, TMEM63C, TMEM64, TMEM65, TMEM67, TMEM68, TMEM69, TMEM70, TMEM71, TMEM72, TMEM74, TMEM74B, TMEM79, TMEM80, TMEM81, TMEM82, TMEM86A, TMEM86B, TMEM87A, TMEM87B, TMEM88
Column: 41408_2023_863_MOESM2_ESM.pdf-520-TMEM5
Caption: ~2-fold increase in global transcript abundance in diploid cells (Fig. 2a, b, Supplementary Figure **1**)  Supplementary Table 1

Genes (36): MYMK, PGAP6, SMIM35, TMEM89, TMEM8B, TMEM9, TMEM91, TMEM92, TMEM95, TMEM97, TMEM98, TMEM9B, TMF1, TMIE, TMIGD1, TMIGD2, TMLHE, TMOD1, TMOD2, TMOD3, TMOD4, TMPO, TMPPE, TMPRSS11A, TMPRSS11B, TMPRSS11D, TMPRSS11E, TMPRSS11F, TMPRSS12, TMPRSS13, TMPRSS15, TMPRSS2, TMPRSS3, TMPRSS4, TMPRSS5, TMPRSS6
Column: 41408_2023_863_MOESM2_ESM.pdf-521-TMEM88B
Caption: ~2-fold increase in global transcript abundance in diploid cells (Fig. 2a, b, Supplementary Figure **1**)  Supplementary Table 1

Genes (35): TIPE1, TIPE2, TIPE3, TMSB15A, TMSB15B, TMSB4Y, TMTC1, TMTC2, TMTC3, TMTC4, TMUB1, TMUB2, TMX1, TMX3, TMX4, TNC, TNF, TNFAIP1, TNFAIP2, TNFAIP3, TNFAIP6, TNFAIP8, TNFAIP8L2-SCNM1, TNFRSF10A, TNFRSF10B, TNFRSF10C, TNFRSF10D, TNFRSF11A, TNFRSF11B, TNFRSF12A, TNFRSF13B, TNFRSF13C, TNFRSF14, TNFRSF17, TNFRSF18
Column: 41408_2023_863_MOESM2_ESM.pdf-522-TMPRSS9
Caption: ~2-fold increase in global transcript abundance in diploid cells (Fig. 2a, b, Supplementary Figure **1**)  Supplementary Table 1

Genes (40): CNOT12, TNFRSF21, TNFRSF25, TNFRSF4, TNFRSF6B, TNFRSF8, TNFRSF9, TNFSF10, TNFSF11, TNFSF12, TNFSF12-TNFSF13, TNFSF13, TNFSF13B, TNFSF14, TNFSF15, TNFSF18, TNFSF4, TNFSF8, TNFSF9, TNIK, TNIP1, TNIP2, TNIP3, TNK1, TNK2, TNKS, TNKS2, TNMD, TNN, TNNC1, TNNC2, TNNI1, TNNI2, TNNI3, TNNI3K, TNNT1, TNNT2, TNNT3, TNP1, TNP2
Column: 41408_2023_863_MOESM2_ESM.pdf-523-TNFRSF1B
Caption: ~2-fold increase in global transcript abundance in diploid cells (Fig. 2a, b, Supplementary Figure **1**)  Supplementary Table 1

Genes (33): TNRC18, TNRC6A, TNRC6B, TNRC6C, TNS1, TNS3, TNS4, TNXB, TOB1, TOB2, TOE1, TOLLIP, TOM1, TOM1L1, TOM1L2, TOMM20, TOMM20L, TOMM22, TOMM34, TOMM40, TOMM40L, TOMM5, TOMM6, TOMM7, TOMM70, TONSL, TOP1, TOP1MT, TOP2A, TOP2B, TOP3A, TOP3B, TOPAZ1
Column: 41408_2023_863_MOESM2_ESM.pdf-524-TNR
Caption: ~2-fold increase in global transcript abundance in diploid cells (Fig. 2a, b, Supplementary Figure **1**)  Supplementary Table 1

Genes (39): TOR1AIP1, TOR1AIP2, TOR1B, TOR2A, TOR3A, TOR4A, TOX, TOX2, TOX3, TOX4, TP53, TP53AIP1, TP53BP1, TP53BP2, TP53I11, TP53I13, TP53I3, TP53INP1, TP53INP2, TP53RK, TP53TG3, TP53TG3B, TP53TG3C, TP53TG3D, TP53TG5, TP63, TP73, TPBG, TPBGL, TPCN1, TPCN2, TPD52, TPD52L1, TPD52L2, TPD52L3, TPGS1, TPGS2, TPH1, TPH2
Column: 41408_2023_863_MOESM2_ESM.pdf-525-TOR1A
Caption: ~2-fold increase in global transcript abundance in diploid cells (Fig. 2a, b, Supplementary Figure **1**)  Supplementary Table 1

Genes (24): TPM4, TPMT, TPO, TPP1, TPP2, TPPP, TPPP2, TPPP3, TPR, TPRA1, TPRG1, TPRG1L, TPRKB, TPRN, TPRX1, TPSAB1, TPSB2, TPSD1, TPSG1, TPST1, TPST2, TPT1, TPTE, TPTE2
Column: 41408_2023_863_MOESM2_ESM.pdf-526-TPM3
Caption: ~2-fold increase in global transcript abundance in diploid cells (Fig. 2a, b, Supplementary Figure **1**)  Supplementary Table 1

Genes (39): IFT54, TRADD, TRAF1, TRAF2, TRAF3, TRAF3IP2, TRAF3IP3, TRAF4, TRAF5, TRAF6, TRAF7, TRAFD1, TRAIP, TRAK1, TRAK2, TRAM1, TRAM1L1, TRAM2, TRANK1, TRAP1, TRAPPC1, TRAPPC10, TRAPPC11, TRAPPC12, TRAPPC13, TRAPPC2, TRAPPC2L, TRAPPC3, TRAPPC4, TRAPPC5, TRAPPC6A, TRAPPC6B, TRAPPC8, TRAPPC9, TRAT1, TRDMT1, TRDN, TREH, TREM1
Column: 41408_2023_863_MOESM2_ESM.pdf-529-TRABD2B
Caption: ~2-fold increase in global transcript abundance in diploid cells (Fig. 2a, b, Supplementary Figure **1**)  Supplementary Table 1

Genes (38): TREML1, TREML2, TREML4, TRERF1, TREX1, TREX2, TRH, TRHDE, TRHR, TRIAP1, TRIB1, TRIB2, TRIB3, TRIL, TRIM10, TRIM11, TRIM13, TRIM14, TRIM15, TRIM16, TRIM17, TRIM2, TRIM21, TRIM22, TRIM23, TRIM24, TRIM25, TRIM26, TRIM27, TRIM28, TRIM29, TRIM3, TRIM31, TRIM32, TRIM33, TRIM34, TRIM35, TRIM36
Column: 41408_2023_863_MOESM2_ESM.pdf-530-TREM2
Caption: ~2-fold increase in global transcript abundance in diploid cells (Fig. 2a, b, Supplementary Figure **1**)  Supplementary Table 1

Genes (39): TRIM38, TRIM39, TRIM39-RPP21, TRIM4, TRIM40, TRIM41, TRIM42, TRIM43, TRIM43B, TRIM44, TRIM45, TRIM46, TRIM47, TRIM48, TRIM49, TRIM49B, TRIM49C, TRIM49D1, TRIM5, TRIM50, TRIM51, TRIM52, TRIM54, TRIM55, TRIM56, TRIM58, TRIM59, TRIM6, TRIM6-TRIM34, TRIM60, TRIM61, TRIM62, TRIM63, TRIM64, TRIM64B, TRIM64C, TRIM65, TRIM66, TRIM67
Column: 41408_2023_863_MOESM2_ESM.pdf-531-TRIM37
Caption: ~2-fold increase in global transcript abundance in diploid cells (Fig. 2a, b, Supplementary Figure **1**)  Supplementary Table 1

Genes (42): TRIM69, TRIM7, TRIM71, TRIM72, TRIM73, TRIM74, TRIM77, TRIM8, TRIM9, TRIML1, TRIML2, TRIO, TRIOBP, TRIP10, TRIP11, TRIP12, TRIP13, TRIP4, TRIP6, TRIQK, TRIT1, TRMT1, TRMT10A, TRMT10B, TRMT10C, TRMT11, TRMT112, TRMT13, TRMT1L, TRMT2A, TRMT2B, TRMT44, TRMT5, TRMT6, TRMT61A, TRMT61B, TRMU, TRNAU1AP, TRNP1, TRNT1, TRO, TYW2
Column: 41408_2023_863_MOESM2_ESM.pdf-532-TRIM68
Caption: ~2-fold increase in global transcript abundance in diploid cells (Fig. 2a, b, Supplementary Figure **1**)  Supplementary Table 1

Genes (38): TRPC1, TRPC3, TRPC4, TRPC4AP, TRPC5, TRPC5OS, TRPC6, TRPC7, TRPM1, TRPM2, TRPM3, TRPM4, TRPM5, TRPM6, TRPM7, TRPM8, TRPS1, TRPT1, TRPV1, TRPV2, TRPV3, TRPV4, TRPV5, TRPV6, TRRAP, TRUB1, TRUB2, TSACC, TSC1, TSC2, TSC22D1, TSC22D2, TSC22D3, TSC22D4, TSEN15, TSEN2, TSEN34, TSEN54
Column: 41408_2023_863_MOESM2_ESM.pdf-533-TRPA1
Caption: ~2-fold increase in global transcript abundance in diploid cells (Fig. 2a, b, Supplementary Figure **1**)  Supplementary Table 1

Genes (39): TSG101, TSGA10, TSGA10IP, TSGA13, TSHB, TSHR, TSHZ1, TSHZ2, TSHZ3, TSKS, TSKU, TSLP, TSN, TSNARE1, TSNAX, TSNAXIP1, TSPAN1, TSPAN10, TSPAN11, TSPAN12, TSPAN13, TSPAN14, TSPAN15, TSPAN16, TSPAN17, TSPAN18, TSPAN19, TSPAN2, TSPAN3, TSPAN31, TSPAN32, TSPAN33, TSPAN4, TSPAN5, TSPAN6, TSPAN7, TSPAN8, TSPAN9, TSPEAR
Column: 41408_2023_863_MOESM2_ESM.pdf-534-TSFM
Caption: ~2-fold increase in global transcript abundance in diploid cells (Fig. 2a, b, Supplementary Figure **1**)  Supplementary Table 1

Genes (40): CFAP70, EIPR1, GFUS, TSPY1, TSPY2, TSPY3, TSPY4, TSPY8, TSPYL1, TSPYL2, TSPYL4, TSPYL5, TSPYL6, TSR1, TSR2, TSR3, TSSC4, TSSK1B, TSSK2, TSSK3, TSSK4, TSSK6, TST, TSTD1, TSTD2, TSTD3P, TTBK1, TTBK2, TTC1, TTC12, TTC13, TTC14, TTC16, TTC17, TTC19, TTC21A, TTC21B, TTC22, TTC23, TTC23L
Column: 41408_2023_863_MOESM2_ESM.pdf-535-TSPO2
Caption: ~2-fold increase in global transcript abundance in diploid cells (Fig. 2a, b, Supplementary Figure **1**)  Supplementary Table 1

Genes (33): CFAP46, IFT70A, SKIC3, TTC28, TTC29, TTC3, TTC31, TTC32, TTC33, TTC34, TTC36, TTC38, TTC39A, TTC39B, TTC39C, TTC4, TTC5, TTC7A, TTC7B, TTC8, TTC9, TTC9B, TTC9C, TTF1, TTF2, TTI1, TTI2, TTK, TTL, TTLL1, TTLL10, TTLL11, TTLL12
Column: 41408_2023_863_MOESM2_ESM.pdf-536-TTC27
Caption: ~2-fold increase in global transcript abundance in diploid cells (Fig. 2a, b, Supplementary Figure **1**)  Supplementary Table 1

Genes (37): TTYH1, TTYH2, TTYH3, TUB, TUBA1A, TUBA1B, TUBA1C, TUBA3C, TUBA3D, TUBA3E, TUBA4A, TUBA4B, TUBA8, TUBAL3, TUBB, TUBB1, TUBB2A, TUBB2B, TUBB3, TUBB4A, TUBB4B, TUBB6, TUBB8, TUBD1, TUBE1, TUBG1, TUBG2, TUBGCP2, TUBGCP3, TUBGCP4, TUBGCP5, TUBGCP6, TUFM, TUFT1, TUG1, TULP1, TULP2
Column: 41408_2023_863_MOESM2_ESM.pdf-539-TTTY8B
Caption: ~2-fold increase in global transcript abundance in diploid cells (Fig. 2a, b, Supplementary Figure **1**)  Supplementary Table 1

Paper: PMC10247733 (part 14 of 15)
